Paper: PMC10591418 (part 3 of 3)
Gene lists read by software from the paper's tables and supplementary files (Rummagene). Names were converted to human gene symbols, whatever the organism studied; row order is not kept.

Column: 12711_2023_849_MOESM5_ESM.xls-1897-Official_Symbol
Genes (1463): AADAT, ABCA1, ABCA12, ABCA2, ABCA3, ABCA4, ABCB1, ABCB11, ABCB7, ABCC5, ABHD12, ABHD17B, ABHD3, ABRA, ABTB3, ACAD11, ACADL, ACO1, ACOT12, ACOX1, ACOX2, ACOX3, ACSL4, ACSM3, ADAM19, ADAM23, ADAMTS14, ADAMTS17, ADAMTS18, ADAMTS19, ADAMTS2, ADAMTS20, ADAMTS3, ADAMTS9, ADAMTSL2, ADAT1, ADCY8, ADGRA3, ADGRB1, ADGRB2, ADGRB3, ADGRG6, ADRA1B, AFF2, AFG3L2, AGO1, AGO2, AGO3, AGO4, AGTR1, AGXT, AIG1, AKAP11, AKAP12, AKAP6, AKR1E2, ALDOC, ALKAL2, ALKBH3, ALKBH5, ALX4, AMMECR1, AMN, AMOT, ANAPC1, ANAPC7, ANGPT1, ANGPT2, ANKRD11, ANKRD24, ANO2, ANO3, ANO4, ANO5, ANTXR1, ANTXR2, AOX1, AP1G2, AP3B1, AP3B2, AP3M2, AP4B1, AP4S1, APBA1, API5, APIP, APOD, AQP3, AQP4, AQP8, ARF6, ARFGEF1, ARFGEF2, ARFGEF3, ARHGAP24, ARHGAP35, ARHGAP5, ARHGEF12, ARHGEF33, ARL5B, ARL6IP5, ARL8B, ARMC1, ARMC3, ARMH3, ARRDC3, ASB15, ASB6, ASCL3, ASPG, ASS1, ATAD2, ATAD2B, ATG10, ATP10A, ATP10B, ATP10D, ATP12A, ATP13A4, ATP1A1, ATP2A2, ATP2A3, ATP2B1, ATP2B4, ATP5MF, ATP6V1B2, ATP6V1G1, ATP7A, ATP7B, ATP8B1, ATP8B2, ATXN1L, B3GNT9, BAHCC1, BAIAP2L1, BARHL2, BBOX1, BBS2, BCHE, BCL6, BHLHA15, BICC1, BIRC6, BMPER, BNC2, BPGM, BPNT2, BRINP1, BRMS1L, BRS3, BUD31, C1QL1, C1QL2, C1QL3, C1QTNF12, C1QTNF2, C7orf57, C9orf72, C9orf78, CA6, CA8, CAAP1, CACNA1B, CACNA1C, CACNA1D, CACNA1E, CACNA2D3, CACNG2, CACNG3, CACNG4, CALM2, CALU, CANX, CAPN5, CAPSL, CARD11, CARHSP1, CAT, CATSPER2, CCDC149, CCDC170, CCDC174, CCDC6, CCKAR, CCN1, CCN4, CCNA2, CCND1, CCND3, CCNG1, CCP110, CD38, CD40LG, CDC34, CDC37L1, CDC42BPA, CDC42BPB, CDC42EP3, CDH1, CDH10, CDH15, CDH6, CDH9, CDKL1, CDS1, CDS2, CDT1, CDX1, CDX4, CEBPB, CEBPD, CEBPG, CEBPZ, CEL, CEP120, CEP76, CETN3, CFAP100, CFAP77, CFL2, CHAT, CHD7, CHD9, CHMP1A, CHMP7, CHRAC1, CHRM2, CHRM4, CHRNA6, CHRNB3, CHST11, CHST12, CHST14, CHST8, CISD2, CITED2, CKAP2, CKB, CKMT1A, CKMT2, CLCN3, CLCN4, CLCN5, CLDN1, CLDN16, CLINT1, CLRN2, CLSTN1, CLSTN2, CLYBL, CNOT4, CNOT6, CNOT6L, CNTNAP1, CNTNAP2, CNTNAP4, CNTNAP5, COCH, COL20A1, COL5A1, COL6A3, COLGALT1, COMMD9, COMTD1, COPB2, COPG1, COPG2, COPS3, COPS5, COQ7, COX7B, COX7C, CP, CPA1, CPA2, CPA6, CPE, CPEB2, CPLX3, CPQ, CPS1, CRBN, CREB3L1, CREB3L2, CREB3L3, CRH, CRHBP, CRIM1, CRISP3, CROT, CRYGS, CSMD2, CSMD3, CSNK1G1, CSTF3, CTNNA1, CTNNA2, CTNND2, CTRB2, CTSO, CUBN, CUL1, CYB5R2, CYP17A1, CYP1A1, CYP1A2, CYP21A2, CYP2C18, CYP2D6, CYP3A5, CYP7A1, CYP7B1, D2HGDH, DAZAP1, DBH, DCAF10, DCAF5, DCLK3, DCTN4, DCTN5, DCX, DDC, DDX1, DENND1B, DENND2C, DENND4A, DENND5A, DENND5B, DEPDC7, DGKD, DGKH, DGKI, DGKZ, DHFR, DIAPH2, DIRAS2, DKK1, DLGAP2, DMD, DMRT3, DMRTA2, DMXL1, DNAAF11, DNAH1, DNAH10, DNAH5, DNAH8, DNAJA2, DNAJC9, DOC2B, DOCK1, DOCK10, DOCK11, DOCK2, DOCK3, DOCK4, DOCK5, DOCK9, DOK2, DPCD, DPEP1, DPY30, DPYSL2, DRC4, DTD2, DTWD2, DUSP28, DUSP29, DUSP6, DYNC1H1, DYNC2H1, E2F4, E2F6, EAPP, EBAG9, EBF1, ECD, ECHDC1, EDEM1, EDIL3, EEF1A2, EFR3A, EGFLAM, EGFR, EGLN3, EGR3, EHF, EIF2AK2, EIF3B, EIF3H, EIF4E3, ELFN1, ELFN2, ELOVL6, EML6, EMP2, ENC1, ENPP2, ENPP3, ENPP4, ENTPD4, ENTREP2, EPB41L5, EPHA3, EPHA4, EPHA5, EPHA7, EPHA8, EPHB1, EPHB2, EPHB3, EPHB6, EPM2A, ERBB2, ERBB3, ERBB4, ERH, ERN1, ERO1A, ESCO1, ESR1, ESR2, ESRP2, ETV3, EXD2, EXOSC3, EZH2, F10, F13B, F2RL1, F2RL2, F9, FABP2, FADD, FAM110B, FAM120A, FAM135A, FAM135B, FAM13B, FAM13C, FAM163B, FAM169A, FAM171A1, FAM177A1, FAM180A, FAM184B, FAM199X, FAM20C, FAM43A, FAM78B, FAM81B, FAN1, FANCM, FARP1, FARP2, FAT1, FAT2, FAT3, FAXDC2, FBXL18, FBXO16, FBXO3, FBXO30, FBXO33, FBXW11, FECH, FER1L6, FEZF2, FGD4, FGD5, FGF10, FGF19, FGF22, FGF3, FGF4, FGFR4, FHL1, FHL5, FHOD1, FHOD3, FIBCD1, FKBP3, FLII, FLNB, FLT4, FOXA1, FOXA2, FOXF1, FOXF2, FOXG1, FOXI1, FOXK1, FOXN1, FOXN2, FREM2, FRMD6, FRMD7, FRRS1L, FSCN2, FSHB, FST, FSTL5, G2E3, G3BP1, GABARAPL2, GABRA5, GABRA6, GABRB2, GABRB3, GABRP, GADD45A, GAL3ST2, GALNT1, GALNT13, GALNT16, GAREM1, GASK1B, GATA2, GATA3, GATA4, GATA5, GATA6, GATM, GCC1, GCNT4, GDF10, GDF2, GDF5, GDF6, GFM2, GFPT1, GFPT2, GFRA2, GGH, GID4, GJA1, GLIS1, GLIS3, GLRA1, GLRA2, GM2A, GMDS, GMNC, GNA12, GNAI1, GNAI3, GNAT2, GNAZ, GNPNAT1, GOLGA7, GOLGA7B, GPAT4, GPATCH11, GPC4, GPR12, GPR18, GPR183, GPR20, GPR37, GPR6, GPX3, GRAMD2B, GRB10, GRIA1, GRIA2, GRIA3, GRIA4, GRID1, GRID2, GRIFIN, GRIN2A, GRIN2B, GRIN3A, GRIN3B, GRM1, GRM4, GRM5, GRM7, GRM8, GRPEL2, GSPT2, GTF2A2, GZMA, HACD2, HAND1, HAPLN1, HAUS6, HDGFL2, HDLBP, HEATR5A, HEATR5B, HECTD1, HEPH, HEPHL1, HES1, HINT3, HMCN1, HMG20A, HMGXB3, HMMR, HNRNPA0, HNRNPAB, HOOK1, HOOK3, HPRT1, HRH1, HS1BP3, HS2ST1, HS6ST1, HSD17B12, HSD17B4, HSDL1, HSF2, HTATSF1, HTR4, HYAL2, IDS, IFFO1, IFT54, IGF1R, IGFBP1, IGFBP5, IGSF21, IKBKE, IKZF1, IL10, IL12B, IL12RB2, IL17A, IL20RA, IMMP1L, IMPA2, INPP5K, INSR, INSRR, INSYN2B, INTS1, INTS15, INTS6, IPO5, IPO7, IPO8, IQGAP1, IQGAP2, IQGAP3, IQSEC1, IREB2, IRX1, IRX2, ITGA1, ITGA11, ITGA2, ITGA8, ITGB7, ITPR1, ITPR2, ITPRIPL2, ITSN1, ITSN2, IYD, JAK2, KANK1, KAT6A, KAT6B, KAZALD1, KAZN, KBTBD11, KBTBD8, KCNA4, KCNK1, KCNK10, KCNK16, KCNK5, KCNK9, KCNQ3, KCNS3, KCNV1, KCNV2, KDR, KHDRBS3, KIAA1549L, KIDINS220, KIF18A, KIF1A, KIF1B, KIF26A, KIF26B, KIT, KL, KLF11, KLF9, KLHDC2, KLHL11, KLHL2, KLHL28, KLHL3, KLHL30, KLHL38, KLHL6, KPNA2, KPNA3, KPNA4, KRT14, KRT17, L2HGDH, LAMA3, LAMA5, LAMC1, LAPTM4B, LARP1, LATS1, LCT, LDLRAD4, LFNG, LGI2, LIN7C, LINGO2, LLGL1, LLGL2, LMAN1, LMBRD1, LMNB1, LMO4, LMOD3, LMTK1, LOXHD1, LOXL1, LPIN1, LRAT, LRATD1, LRGUK, LRIG3, LRIT1, LRRC3B, LRRC4C, LRRC8B, LRRN1, LRRN2, LRRTM3, LRTM1, LSG1, LSM11, LTB4R, LTBP1, LURAP1L, LYSMD3, LYSMD4, LZTS1, MAFK, MALT1, MAMDC2, MANF, MAP1B, MAP4K3, MAP4K4, MAP4K5, MAPK10, MAPK6, MAPKAPK3, MAPRE2, MARK1, MARK3, MAT1A, MATN1, MATN2, MATN3, MATN4, MB21D2, MBD3, MBLAC2, MBNL1, MBNL3, MBOAT2, MC1R, MC2R, MCF2, MCM4, ME1, MED10, MEMO1, MEST, MEX3D, MFAP3L, MGAT2, MGAT4A, MICAL2, MICAL3, MICALL1, MIEF1, MIEF2, MIS18BP1, MMD, MMGT1, MOB1B, MOB2, MOB3B, MON1A, MORC2, MOSPD1, MPDZ, MPHOSPH10, MRAS, MRC1, MROH1, MRPL43, MRPS22, MRPS25, MRPS27, MRPS30, MSI1, MSRB3, MST1R, MTAP, MTFR1, MTHFD1, MTHFD1L, MTMR1, MTPN, MTRF1L, MTSS1, MYH15, MYH7, MYH7B, MYL1, MYL2, MYMK, MYOM1, MYOM2, MYOM3, MYPN, NAA80, NAF1, NARS1, NATD1, NBAS, NCAPG, NCK2, NCS1, NDNF, NDST1, NDST3, NDST4, NDUFA5, NDUFAB1, NDUFAF6, NDUFB9, NDUFS4, NDUFS6, NECAB1, NECAB2, NEDD4, NEDD4L, NEK6, NEMF, NETO2, NFASC, NFATC3, NFIL3, NGF, NIN, NIPAL4, NKAIN3, NKX2-2, NKX3-2, NKX6-3, NLGN1, NLGN3, NLGN4X, NMBR, NME3, NMT1, NMUR2, NOB1, NOL6, NOLC1, NOVA1, NPAS3, NPM1, NPTX2, NPY2R, NPY5R, NQO2, NR2C2, NR5A2, NRCAM, NRDE2, NRG1, NRIP3, NRK, NSA2, NT5M, NTAQ1, NTF3, NUCKS1, NUDCD1, NUDT13, NUP210, NUP43, NXT2, OGDH, OGDHL, OIT3, OLIG2, ONECUT2, OR10C1, OR5AS1, OSGIN2, OSTN, OTOF, OTOGL, P3H2, PABIR1, PABIR2, PACRG, PADI1, PANK3, PAPPA, PAPPA2, PASK, PATJ, PAX1, PAX9, PCMT1, PDAP1, PDE4B, PDE5A, PDE6B, PDE6C, PDE8A, PDHX, PDIA4, PDIA6, PEBP4, PENK, PFKL, PFKM, PFKP, PGK1, PGRMC1, PGRMC2, PHACTR3, PHAX, PHF2, PHF3, PHLPP2, PHTF2, PHYHIPL, PI4K2B, PIGR, PIK3C2A, PIP4K2B, PIWIL1, PKN2, PLA2G15, PLAA, PLAG1, PLAT, PLEKHD1, PLEKHG1, PLIN2, PLIN4, PLK1, PLPBP, PLPPR1, PLXNA1, PLXNA2, PLXNA4, PMM2, PMS2, PNN, POFUT4, POLE2, POLH, POLL, POT1, PPARGC1A, PPFIA1, PPFIA2, PPFIA4, PPIB, PPIC, PPIF, PPIP5K1, PPIP5K2, PPP1R14B, PPP1R14C, PPP1R42, PPP2CA, PPP2R2A, PPP2R3C, PPRC1, PRDM12, PRDM14, PRDM5, PRDM6, PRELID3A, PRICKLE1, PRKAR1A, PRKCA, PRKCB, PRKD1, PRKD3, PRKDC, PRKN, PRLR, PRR16, PRRG4, PRSS2, PRSS3, PSMA6, PSMD7, PSTPIP1, PTAR1, PTBP3, PTCD2, PTER, PTF1A, PTGER2, PTGES, PTH1R, PTK7, PTN, PTP4A1, PTPA, PTPN1, PTPN13, PTPN2, PTPN22, PTPRD, PTPRF, PTPRG, PTPRS, PTPRZ1, PUM3, PWWP2A, PYGB, QPCT, QRFPR, QSER1, RAB27A, RAB2A, RAD21, RAD54L2, RAD9A, RAG1, RAG2, RALA, RAMP1, RANBP9, RAP2C, RAPGEF2, RARS1, RASD1, RASGEF1C, RASGRF1, RASGRF2, RASGRP3, RASIP1, RASSF1, RAX, RBFOX1, RBM10, RBM12B, RBM22, RBMX, RBP2, RBP3, RCC2, RCL1, RD3L, RDH11, REEP3, REPS1, RERE, RET, RFESD, RGCC, RGS17, RGS20, RHOBTB1, RIMBP2, RIMS2, RIMS4, RIPOR1, RLN3, RMDN3, RNF115, RNF122, RNF128, RNF138, RNF139, RNF141, RNF145, RNF170, RNF20, ROCK1, ROCK2, RORA, RPAP3, RPE65, RPL13, RPRD1A, RPS15A, RPS19, RPS20, RPS6KA5, RSAD2, RSPO3, RSU1, RUFY1, RUNX1T1, RXFP1, S100Z, SAMD5, SAMD8, SAP30, SARDH, SASH1, SAV1, SAXO2, SCAF8, SCRG1, SDC2, SDK1, SDK2, SDR16C5, SEC24D, SEL1L3, SELENOF, SELENOM, SELENOS, SEMA3F, SEMA6C, SERAC1, SERINC1, SF3B6, SFXN1, SFXN2, SGCD, SGK3, SH2D4A, SH2D4B, SHISA9, SHMT1, SKI, SKIC3, SKOR2, SLC13A1, SLC13A4, SLC15A1, SLC15A4, SLC16A9, SLC17A6, SLC1A1, SLC20A2, SLC23A1, SLC25A28, SLC25A33, SLC25A40, SLC26A2, SLC26A9, SLC27A6, SLC29A4, SLC2A5, SLC30A6, SLC34A2, SLC35B4, SLC35D3, SLC35E4, SLC36A1, SLC38A2, SLC39A12, SLC39A9, SLC45A4, SLC5A1, SLC5A12, SLC5A8, SLC5A9, SLC60A1, SLC6A1, SLC6A7, SLF1, SLF2, SLIT3, SLU7, SMAD6, SMARCA1, SMARCA5, SMC5, SMCR8, SMIM20, SMO, SMPD3, SMURF1, SMURF2, SNAPC3, SNCG, SNRNP200, SNRPD1, SNRPE, SNTB2, SNTG1, SNX19, SNX2, SNX24, SNX6, SOS1, SOS2, SOX1, SOX10, SOX13, SOX14, SOX17, SOX18, SOX2, SOX21, SOX4, SOX8, SOX9, SPAM1, SPAST, SPHKAP, SPIDR, SPINK6, SPIRE2, SPOCK3, SRD5A2, SREBF1, SRFBP1, SRGAP1, SRGAP3, SRI, SST, ST6GAL2, ST8SIA5, STC1, STC2, STK25, STRA6, STRIP1, STRIP2, STXBP1, STYX, SUCLG2, SULF1, SULF2, SUN1, SV2C, SVEP1, SYBU, SYN3, SYNE2, SYNJ1, SYNJ2, SYNPO, SYNPO2, SYT10, SYT4, SYTL2, TAB2, TAF1B, TAF2, TAF4B, TAFA1, TANGO6, TARS1, TARS3, TATDN1, TBC1D1, TBC1D19, TBC1D4, TBC1D8, TBC1D8B, TCERG1L, TCF20, TCF24, TCIM, TCP11L1, TCTN1, TDP1, TDRD3, TEAD1, TEC, TECPR1, TEK, TENM1, TENM2, TENM3, TENM4, TFAP2D, TGDS, TGS1, THAP4, TIMD4, TJP1, TKT, TLL1, TLL2, TLN1, TLN2, TLR7, TM9SF2, TMA16, TMC5, TMC7, TMCC1, TMCC2, TMED6, TMEM114, TMEM117, TMEM130, TMEM132B, TMEM132C, TMEM164, TMEM167A, TMEM171, TMEM178B, TMEM184A, TMEM185A, TMEM231, TMEM26, TMEM266, TMEM65, TMEM67, TMEM71, TMF1, TMX1, TNFAIP2, TNFAIP8, TNFRSF11B, TNFSF11, TNFSF15, TNIP3, TNNC1, TNNC2, TNPO1, TNS1, TOGARAM1, TOM1, TOM1L2, TOR1A, TOX, TPCN2, TPD52, TPGS2, TPM1, TPM4, TPRG1L, TRAF6, TRAFD1, TRAPPC2L, TRAPPC6B, TRIB1, TRIM33, TRIM67, TRIM9, TRMT61A, TRPC3, TRPC4, TRPC5, TRPC6, TRPC7, TRPM1, TRPM3, TRPM6, TRPM7, TRPS1, TSHB, TSPAN3, TSTD2, TTC1, TTC27, TTC39B, TTC7B, TTPA, TTR, TULP3, TWIST2, TWNK, TXLNA, TXLNB, TXN, UBA3, UBAC2, UBE2H, UBE2QL1, UBE2R2, UBLCP1, UBXN2B, UCHL3, UGT1A1, UPP1, UQCRB, USP22, USP8, UST, UTP23, UTRN, VAT1L, VAV2, VBP1, VCAN, VCL, VCPIP1, VDAC1, VGLL1, VIP, VMA21, VPS13A, VPS13C, VPS9D1, VSNL1, VWA8, VWC2, VXN, WASL, WDCP, WDR17, WDR5, WDR7, WLS, WNT7A, WNT7B, WRN, WRNIP1, WT1, WWC1, WWP2, XDH, XKR4, XKR7, XKR9, XPO7, XRN2, YARS1, YIPF4, YOD1, YTHDF2, YWHAB, YWHAG, YWHAH, YWHAQ, ZBTB2, ZBTB44, ZC2HC1A, ZC3H14, ZC3H7A, ZC3H7B, ZCCHC7, ZDHHC13, ZDHHC14, ZDHHC5, ZFHX3, ZFHX4, ZFPM2, ZIC2, ZIC4, ZNF365, ZNF366, ZNF521, ZNF608, ZNF622, ZPBP
